Source: Rummagene, which extracts columns of genes from supplementary tables. Genes are given as human symbols even where the study used another organism, and not in the table's order.

Genes (844): A1BG ABAT ABCA12 ABCA6 ABHD8 ABITRAM ACBD6 ACTA2 ACTR2 ACYP1 ADA ADAM8 ADAT3 ADIRF ADPRH AEN AHRR AKAP7 ALCAM ALG13 AMD1 AMPD3 ANKRA2 ANKRD13D ANKRD37 ANO10 ANP32B ANP32E ANXA5 AP1B1 APLP2 APOBEC3C APOBEC3F APOBEC3H ARHGAP25 ARID3A ARL6IP4 ARL6IP5 ARMH3 ARNT ARPP19 ARSA ARSD ASB2 ASNS ASXL2 ATAD2 ATF3 ATOSB ATP6V1B2 ATP7A BAIAP2L1 BASP1 BAZ1B BBC3 BCAS1 BCL2A1 BCLAF1 BFSP2 BIK BIRC3 BLOC1S2 BLVRA BMP2K BRI3 BTG1 BTG2 BUB1B C1R C5orf15 C5orf63 C9orf78 CABYR CACFD1 CACNA1C CACYBP CAMP CANX CAPS CASP10 CASP4 CASP5 CAST CASTOR1 CAVIN1 CBX1 CCDC88B CCDC90B CCDC92 CCL16 CCL4 CCNA2 CCND2 CCNE1 CCNE2 CCNI2 CCR7 CCS CD274 CD44 CD53 CD58 CD83 CDC25B CDC42BPB CDC42EP4 CDC45 CDC50A CDC7 CDCA3 CDCA5 CDCA7 CDCA7L CDCP1 CDK4 CDK7 CDKN1A CDS2 CDT1 CEMIP2 CENPM CEP55 CES1 CFLAR CHAF1A CHAF1B CHCHD7 CHEK1 CHPT1 CHST6 CIITA CISH CLDN14 CLSPN CMAS CMTM6 COG8 COMMD1 CORO1C COX5A CRACR2B CREM CRIP1 CRY2 CRYM CT45A1 CTNNAL1 CTNNBIP1 CTNND1 CTSB CTSC CTSH CTSZ CUL9 CXCL16 CXCR5 CYB5R1 CYLD CYSRT1 CYTH1 CYTH3 DACT1 DCP1B DCUN1D3 DDB2 DDR1 DDX55 DEK DEPDC7 DEPP1 DGKZ DHRS3 DIAPH3 DMD DNAJB2 DNAJC10 DPM3 DRAM1 DRAM2 DSE DTL DTX2 DUSP11 DUT DZANK1 E2F1 E2F2 EBP EDA2R EDN1 EFHD2 EFNB1 EGR2 EI24 EIF3A EIF4A3 EIF4EBP1 EIF4ENIF1 EIF5B ELF3 ELMOD3 ELOA EMX1 ENOSF1 ERO1A ESPL1 ESPNL ETHE1 EVI2A EVPLL EXO1 EXOC7 EXOSC2 F11R FAM120A FAM156A FAM222B FAM241A FAM78B FANCG FANCI FAS FBRS FBXO22 FBXO5 FBXW7 FCMR FCRLA FDXR FEN1 FEZ1 FKBP11 FMR1 FOSL1 FOXI2 FOXM1 FRMD8 FTH1 FUCA1 FYTTD1 GAA GABARAPL2 GADD45A GANAB GAR1 GCGR GCH1 GCSAM GDF15 GDI1 GEMIN5 GGH GGT1 GGTLC1 GIMAP5 GINS1 GINS2 GIPC1 GLMP GM2A GMIP GMNN GNS GPBP1L1 GPHN GPR132 GPR15LG GPR183 GPR65 GPR68 GPRC5C GPX1 GRN GSN H1-10 H1-2 H1-3 H1-4 H1-5 H2AC11 H2AC12 H2AC13 H2AC14 H2AC15 H2AC16 H2AC17 H2AC20 H2AC21 H2AC4 H2AC6 H2AC7 H2AC8 H2AZ1 H2BC11 H2BC12 H2BC13 H2BC14 H2BC17 H2BC18 H2BC3 H2BC5 H2BC9 H3-3A H3C10 H3C11 H3C12 H3C13 H3C15 H3C2 H3C4 H3C6 H3C7 H3C8 H4C1 H4C11 H4C12 H4C13 H4C15 H4C2 H4C3 H4C4 H4C5 H4C6 H4C8 H4C9 HCAR3 HCLS1 HELZ2 HEY1 HGS HIGD1A HIRA HIRIP3 HLA-DOA HLA-DQA2 HLA-DQB1 HMGA1 HMGB1 HMGN2 HMSD HNRNPA2B1 HNRNPA3 HNRNPAB HNRNPD HNRNPR HPDL HPRT1 IARS1 ICAM1 ID2 IER3 IER5 IFI27 IFI30 IFI6 IFIH1 IFIT1 IFIT2 IFIT3 IGBP1 IGFLR1 IGLL1 IGLL5 IGSF9 IL1B IL21R IL23A IL3RA IL40 IL4I1 IL4R IMPA2 INKA2 INTS6 IRAG2 IRAK2 IRF5 IRF8 ISCU ITGA4 ITGA9 ITGAM ITGAX ITIH4 ITM2B ITPKC ITPR2 ITPRIPL1 JADE2 JAK2 JAK3 JUN KDM2B KDM4A KHSRP KIF11 KIF15 KIF22 KIF2C KIFC1 KLC2 KLK1 KLRG2 KRABD3 KREMEN2 KRT17 KRT3 KRTAP19-2 LACTB LAMP3 LASP1 LCK LGALS1 LGALS9C LMNA LMO7 LPGAT1 LPXN LRRC24 LRRC59 LRRFIP2 LSM4 LST1 LTA LTBP4 LY6K LY86 LY96 LYPLA2 LYSMD2 MACO1 MAD1L1 MAGEA6 MAMDC4 MAP2K2 MAP2K3 MARK3 MCM10 MCM3 MCM4 MCM5 MCM6 MCM7 MCM8 MDM2 MED30 MELK MGRN1 MICALL2 MIEF1 MIS12 MIS18A MKI67 MKNK2 MLF2 MOXD1 MREG MRPL43 MRTO4 MSH6 MTA1 MTFP1 MTHFD1 MTMR2 MVP MXD3 MYO19 MZB1 NADSYN1 NASP NBEAL1 NCAPD3 NCF2 NCOA7 NCR3 NDE1 NDUFS1 NEK6 NEU1 NEURL1 NFE2L3 NFKBIA NFKBIL1 NINJ1 NLRP7 NOLC1 NOP16 NOP56 NOTCH1 NPTN NR2F6 NSD2 NSF NT5DC2 NT5E NTN1 NTPCR NUCLEOLIN NUDT4 NUMB NUS1 NUTM2G OASL ODC1 OGDHL OR11A1 OR2M7 ORAI3 OSTF1 OTP P4HB PAICS PAK1 PAPLN PARP1 PARP10 PCNA PCNX1 PCP2 PDAP1 PDIA3 PDLIM1 PEG10 PFDN5 PGF PGM3 PGRMC1 PHF19 PHGDH PHLDA3 PHLDB3 PHPT1 PIDD1 PIEZO1 PIEZO2 PIGT PITPNA PKMYT1 PLA1A PLA2G15 PLAAT4 PLD2 PLEK PLEKHM1 PLEKHM2 PLEKHO2 PLIN2 PLK2 PLK3 PLP2 PLXNB2 PM20D2 PMAIP1 PML POLD2 POLD3 POLD4 POLH POLL POLR1G POMGNT1 PORCN POU3F1 PPAN-P2RY11 PPIB PPM1D PPP1R15A PPP1R27 PPP4R3A PPRC1 PRAG1 PRB1 PRC1 PRDM1 PRDX6 PRIM1 PRKAB1 PRKCZ PRKX PROCR PRPF6 PRRT3 PRSS36 PSMC5 PSTPIP2 PTDSS1 PTMA PTPN11 PTPRS PUSL1 PXN PYCR1 PYDC1 QSOX1 RAB29 RAB8B RABL6 RAD54L RAD9A RARA RASGRP4 RASSF1 RASSF2 RASSF4 RBM5 RECQL4 RELB RELT RESF1 RFC4 RFFL RFTN1 RFX5 RGS1 RGS16 RGS3 RHOC RHOF RHPN2 RIGI RINL RMI2 RNASEL RNF5 RPN2 RPS15A RPS19 RPS27L RPS29 RPS3A RPS6KA1 RRAD RRM2 RRM2B RSU1 RUNX3 RXRA S100A11 SAP30 SAPCD2 SAT1 SBF1 SCD SCD5 SCIMP SCN3A SDSL SELENOW SERF1A SERPINB9 SERPIND1 SERTAD1 SESN1 SESN2 SET SGK1 SGPP1 SGPP2 SHISA4 SHMT2 SIDT2 SIGMAR1 SIRT5 SLAMF1 SLBP SLC10A3 SLC12A4 SLC17A9 SLC19A1 SLC27A1 SLC29A1 SLC2A6 SLC35F3 SLC37A2 SLC38A5 SLC3A2 SLC67A1 SLC7A5 SLC8B1 SLC9A9 SLFN12 SMARCB1 SMC2 SMC3 SMC4 SMIM3 SNN SNRPD1 SNX10 SNX15 SNX29 SOCS1 SOCS2 SORD SORL1 SP100 SPATA18 SPATA2L SPATA7 SPCS1 SPECC1 SPR SRA1 SREBF1 SRGN SRPK2 SRSF10 SRSF11 SRSF3 SSTR2 ST3GAL2 STAC3 STAT6 STIL STING1 STK10 STK3 STMN1 STOM STYX SUGCT SYNGR1 SYNGR2 SYNGR3 SYNJ2BP SYNPO SYTL1 TACC3 TANK TAP1 TBC1D10C TBC1D13 TBC1D4 TBC1D5 TBXAS1 TCF15 TCF7 TCTN3 TEDC2 TEN1 TESK2 TFAM TFDP2 TFEB THOC3 TIGAR TIMM44 TIMP1 TIPE2 TK1 TLR1 TLR9 TM7SF3 TMED10 TMEM101 TMEM107 TMEM127 TMEM191B TMEM217 TMEM223 TMEM35B TMEM64 TMEM91 TMEM97 TMIGD2 TNF TNFAIP2 TNFAIP3 TNFAIP8 TNFRSF10B TNFRSF10C TNFRSF10D TNFRSF14 TNFRSF4 TNFSF13B TNFSF4 TNFSF9 TNIP3 TOB1 TOE1 TOLLIP TOR3A TP53I3 TP53INP1 TPRN TPX2 TRAF1 TRAF4 TRAFD1 TRAPPC12 TRAPPC6A TRIAP1 TRIM22 TRIP4 TRMT5 TRO TRPV2 TSEN54 TTLL12 TTYH1 TUBB2A TXLNG TXNDC5 TXNIP TYROBP U2AF2 UBALD2 UBD UBL4A UGT2B10 UHRF1 UNG UQCC2 UQCC3 USB1 UTRN VAMP5 VAV2 WASHC2C WDFY4 WDR81 WDR91 WHAMM XKR8 XPC XRCC3 YPEL5 YWHAQ ZBED1 ZBTB24 ZC3H7A ZC3HAV1L ZER1 ZFP36L1 ZFP36L2 ZFP90 ZMAT3 ZMIZ2 ZNF277 ZNF428 ZNF444 ZNF672 ZNF79 ZWINT
Column: pone.0160791.s002.xlsx-overlapping_genes-4060-200_1_Gy

Genes (1216): A4GALT AAK1 ABCA12 ABCA7 ABCD3 ABCF1 ABHD4 ABI3 ACAD10 ACADVL ACAP3 ACBD6 ACER2 ACKR1 ACOX1 ACTA2 ACTL6A ACTN4 ACTR3 ACTR6 ADAMTS13 ADIPOR1 ADISSP ADRB2 AEN AGAP3 AGPS AGRN AHDC1 AIMP2 AKAP1 AKIP1 ALG3 ALKBH5 ALS2 AMD1 AMZ2 ANAPC1 ANAPC15 ANAPC4 ANKLE2 ANKRA2 ANKRD16 ANKRD39 ANKRD65 ANLN ANP32A ANP32E ANXA7 AP1M1 AP4S1 APAF1 APBB1IP APBB3 APOBEC3C APOBEC3F APTX ARAP1 ARHGAP11A ARHGAP11B ARHGAP45 ARHGDIA ARK2N ARL13B ARL6IP6 ARPC5 ARPP19 ARSB ASCC1 ASCC3 ASF1B ASPA ATF3 ATF4 ATG14 ATG16L2 ATG4B ATG4D ATP13A3 ATP1A1 ATP1A4 ATP5F1B ATP6AP1 ATP6AP2 AVPI1 BAG2 BATF BAX BBC3 BCCIP BCL2L1 BCL2L13 BCLAF1 BDH1 BHLHE23 BHLHE40 BIRC5 BLCAP BLOC1S2 BNIP3L BRCC3 BRIX1 BRK1 BSCL2 BSDC1 BTBD10 BTF3 BTG1 BTG2 BUB1 BUB3 BUD13 BYSL C11orf24 C16orf54 C1orf52 C2CD3 C8orf58 CA6 CABYR CACNA1C CALCOCO1 CAP1 CARD16 CASP8AP2 CASZ1 CBL CBX2 CBX5 CCDC59 CCDC85B CCDC85C CCDC86 CCDC88C CCDC90B CCDC92 CCM2L CCNB1 CCNF CCNG1 CCNK CCNQ CCNYL1 CCP110 CCR6 CCR7 CCT2 CCT7 CD274 CD70 CD74 CD82 CDC123 CDC16 CDC20 CDC25A CDC42EP4 CDC42EP5 CDC45 CDC50A CDC5L CDCA2 CDCA7 CDCA8 CDK2AP1 CDKN1A CDKN1B CDKN2AIP CDKN3 CDV3 CEACAM1 CEBPD CEBPZ CELSR1 CENPA CENPF CENPN CENPU CEP170B CEP55 CEP95 CEP97 CES1 CFAP298 CFD CHAF1A CHCHD4 CHEK1 CHERP CHM CHML CHMP1A CHRD CHRNA10 CHST14 CHST6 CHST7 CHTF8 CIC CISD3 CKS2 CLDN24 CLEC12B CLIC4 CLP1 CLSPN CNST COA4 COA7 COG8 COLGALT1 COPRS COPS7B COQ8A CRACR2A CRKL CSNK1D CSPP1 CSRNP1 CSRNP2 CT47A11 CTAGE1 CTIF CTPS1 CUL9 CUTC CYSRT1 CYSTM1 DAZAP1 DCAF13 DCK DCP1B DCTPP1 DCUN1D2 DCUN1D3 DDB2 DDHD1 DDIT4 DDR1 DDX21 DDX24 DDX28 DDX55 DENND1C DENND2D DENND6A DEPDC1 DEPP1 DGKA DHRS3 DHX15 DHX29 DHX33 DICER1 DKC1 DLG5 DNAH11 DNAJC10 DNAJC19 DNAJC2 DNAJC9 DNPEP DNTTIP2 DPEP3 DPH2 DPM1 DQX1 DRAM1 DRICH1 DROSHA DSCC1 DSE DTYMK DUS3L DUSP14 DUT DUX4 DYNC1H1 E2F1 E2F6 E2F7 EBI3 EBNA1BP2 EBP EDA2R EDN2 EEF1A1 EEF1E1 EEF2 EEF2KMT EFNB1 EI24 EIF1AX EIF1AY EIF2AK1 EIF3F EIF3J EIF4A1 EIF4B EIF4E EIF4G2 EIF4H EMC4 EMC8 EMC9 EMX1 ENO2 ENTPD1 ENTPD4 ENTR1 EPHX3 EPS8L2 ERICH1 ERP44 ESF1 EWSR1 EXOSC2 EXOSC3 EXOSC8 EXTL3 F11R F2R FADS3 FAM133B FAM171A1 FAM177B FAM53C FAM78A FANCA FAS FASN FASTKD3 FASTKD5 FBXO2 FBXO22 FBXO42 FBXO44 FCAMR FDXR FEZ1 FHIP2B FHL1 FHL2 FIG4 FIP1L1 FJX1 FKRP FNTB FOSL1 FOXJ2 FOXP4 FRMD8 FSAF1 FTSJ1 FUCA1 G2E3 GABARAPL2 GADD45A GAK GALNT10 GALNT4 GAMT GAR1 GAS2L3 GBP2 GBP3 GCH1 GDF15 GEMIN4 GFOD1 GIMAP6 GINS2 GLRX5 GLS2 GM2A GMEB1 GMFG GNA15 GNB1 GNB2 GNL3 GNPAT GNS GOLGA6A GOLGA8A GON4L GP1BB GPAT4 GPR108 GPR137 GPR25 GPRASP3 GPSM2 GRIN2C GRN GRPEL1 GRWD1 GSK3B GSS GTF2F1 GTPBP4 GTPBP6 H1-3 H1-4 H1-5 H2AC11 H2AC12 H2AC13 H2AC14 H2AC15 H2AC17 H2AC20 H2AC21 H2AC4 H2AC6 H2AC7 H2AC8 H2AZ1 H3-3A H3C11 H3C15 H3C2 H3C6 H4C13 H4C3 HACD3 HAUS7 HCAR3 HDAC3 HDAC6 HEG1 HES2 HES6 HEXA HEXIM1 HIVEP1 HJURP HMG20B HMGA2 HMGB2 HMGN2 HMMR HMX1 HNRNPAB HNRNPD HNRNPDL HNRNPF HNRNPH1 HNRNPL HNRNPR HPDL HRAS HSDL2 HSP90AA1 HSPA1A HSPA1B HSPH1 IARS1 ICAM3 ID3 IER3 IER5 IFIH1 IFRD1 IFRD2 IFT43 IGBP1 IKBIP IKZF5 IL10RB IL16 IL6ST ILF2 ILF3 ILKAP IMP4 ING3 ING5 INKA2 INSIG1 IP6K1 IPO5 IST1 ITGA4 ITGA9 ITM2A ITPKC ITPR2 JADE2 JPT1 KANK3 KANSL3 KAT5 KCNQ2 KCTD1 KCTD11 KCTD5 KDM4B KDM6B KEAP1 KHDRBS1 KIAA0513 KIAA1671 KIF11 KIF14 KIF20A KIF23 KIF5B KIR3DL2 KLF2 KLHL12 KLHL7 KLK1 KNOP1 KNSTRN KPNA2 KPNA3 KRT17 KRTAP2-4 KRTAP3-3 KRTAP4-3 LAPTM5 LARP1 LAS1L LAT2 LATS2 LBR LBX1 LCAT LCE1C LCE1E LCE3B LCTL LDLRAD4 LETMD1 LHX3 LIF LIG1 LIMD1 LIMK2 LIPA LKAAEAR1 LLPH LPAR2 LPCAT1 LPGAT1 LRP3 LRP8 LRPAP1 LRPPRC LRRC20 LRRC37A3 LRRC59 LSM14B LSM2 LTA4H LTV1 LUC7L LY96 LYAR LYLDT1 LYNX1 MACO1 MAD1L1 MAFK MAGOH MAK16 MAMDC4 MAML1 MANBA MAP1S MAP2K2 MAP7D3 MAPK11 MAPK13 MAPK9 MARK3 MARS2 MAT2A MBD5 MBP MCM10 MCM2 MCM3 MCM4 MCM5 MCM6 MCM7 MCMBP MDFIC MDM2 MED18 MEF2D MEGF8 METAP1D METTL1 METTL16 METTL18 MEX3D MGAT2 MGME1 MGRN1 MIB2 MICAL1 MICALL2 MIDEAS MIGA2 MIS12 MLF2 MOB1B MOCS3 MPV17 MR1 MRE11 MRM2 MRPL10 MRPL19 MRPL49 MRPS17 MRTO4 MSANTD2 MSH6 MSTO1 MT1A MTA2 MTDH MTMR12 MVK MYB MYBBP1A MYC MYL12A MYO1A MYO3A NAA50 NACC1 NADSYN1 NARF NASP NBEAL2 NBN NBPF10 NCAPG NCBP3 NCOA5 NDC80 NDUFC2 NDUFV3 NEK2 NF2 NFKB1 NFKB2 NFKBIA NFKBID NFKBIL1 NGDN NHP2 NIFK NINJ1 NIPA2 NIT1 NKX2-5 NLRX1 NMNAT1 NOC3L NOL12 NOM1 NOP16 NOP2 NOP56 NOP58 NOPCHAP1 NOTCH1 NPB NPM1 NR2C2AP NRF1 NSD2 NSDHL NSF NT5C NTMT1 NTN1 NTPCR NUCKS1 NUCLEOLIN NUDCD1 NUDCD2 NUDT15 NUDT21 NUF2 NUFIP1 NUP107 NUP153 NUP160 NUP35 NUP50 NUP54 NUTF2 NXT1 OR10A5 OR10G4 OR11A1 OR2H1 OR52N5 ORAI3 OSCP1 OSER1 OSM OTP OTUD6B OTULIN OXA1L OXER1 P4HTM PACRGL PACSIN2 PAK1IP1 PAK2 PANK1 PAPLN PARL PARN PARP14 PAXIP1 PBRM1 PCNA PCNP PCNX2 PCSK1N PDCD5 PDCL3 PDE4C PDIK1L PDPK1 PFKFB4 PFKL PFN4 PGAM1 PGAM5 PGD PGF PHF1 PHF20 PHLDA3 PHLDB3 PHPT1 PHRF1 PI4KA PI4KB PIDD1 PIGM PIGW PIMREG PLAC8 PLEKHA2 PLEKHB1 PLEKHF1 PLEKHG3 PLEKHG5 PLEKHO1 PLK1 PLK2 PLK3 PLK4 PLXNB1 PLXNB2 PMAIP1 PNRC1 PODXL POGZ POLE POLE2 POLE3 POLH POLR1B POLR1G POLR2J POLR3E POLR3F POLR3G POLR3H POLR3K POP7 POT1 POTEM POU2F1 PPAT PPHLN1 PPIF PPIH PPIP5K2 PPM1D PPM1M PPP1R14A PPP1R15B PPP1R16B PPP1R35 PPP1R8 PPP2R2D PPRC1 PRDM2 PRICKLE3 PRIM2 PRKAB1 PRKAB2 PRKCD PRKX PRMT1 PRMT2IP PRMT7 PRODH PRPF38A PRPF8 PRR14 PSD4 PSMD7 PSORS1C1 PSRC1 PTAFR PTBP2 PTBP3 PTMA PTP4A1 PTPN22 PTRH2 PUM3 PUS1 PUS7 PVRIG PWP2 PYCR1 QTRT2 RAB11FIP4 RAB13 RAB1A RAB21 RAB33A RABEPK RACGAP1 RALGAPB RALGDS RAN RANBP1 RANBP10 RANGAP1 RASA3 RASGRP2 RBM14 RBM23 RBM27 RBM39 RBM8A RBMXL1 RC3H1 RCBTB1 RCN2 REEP2 REEP5 RETSAT REV3L RFC2 RFNG RFX7 RGL4 RGS16 RGS19 RHOBTB2 RHOC RHOF RIC1 RIMKLB RIN1 RINL RIOK1 RNF126 RNF138 RNF167 RNF185 RNF19B RNF216 RNF26 RNF32 RPF1 RPL23A RPL5 RPS27L RPS6KA1 RPUSD1 RRAD RRM2B RRP15 RRP9 RRS1 RTL8A RTN4 RTN4IP1 RXRA SAAL1 SAC3D1 SACK1H SAMD1 SAMM50 SARNP SASS6 SBDS SCARF2 SCP2 SCRIB SDHA SEC16A SEC31A SEH1L SELENOT SEMA3B SERTAD1 SESN1 SESN2 SET SETD1B SETX SFMBT2 SFPQ SFXN5 SGK1 SH3BGRL SH3GL1 SH3TC1 SHC1 SHISA4 SHISA5 SIGLEC14 SIGMAR1 SKP2 SLAMF1 SLBP SLC12A4 SLC16A3 SLC17A9 SLC19A1 SLC25A1 SLC25A33 SLC2A5 SLC35E3 SLC35F2 SLC38A1 SLC38A5 SLC43A3 SLC4A1 SLC52A1 SLC7A6OS SLC8A3 SMAD5 SMARCA2 SMARCC1 SMC1A SMC5 SMCHD1 SMIM14 SMN1 SMPD3 SMS SMTN SNAP47 SNRPB SNRPB2 SNRPD1 SNRPD2 SNRPF SNX14 SNX2 SNX21 SOCS1 SP100 SPAG9 SPATA13 SPATA18 SPG11 SPTAN1 SPTLC2 SQLE SRGN SRP68 SRSF10 SRSF2 SRSF3 SRSF7 SRXN1 SS18L2 SSB SSRP1 ST13 ST8SIA3 ST8SIA4 STAG1 STAM STARD4 STAT3 STK11 STK17B STK35 STOX2 SUB1 SUN2 SUZ12 SYNCRIP SYNGR3 SYNJ1 SYTL1 TACC1 TAMM41 TARDBP TAX1BP3 TBC1D1 TBC1D10C TBC1D2B TBCE TBL2 TBX21 TCF3 TCF4 TENT5A TEPSIN TERF2 TERF2IP TEX30 TFB2M TFDP1 TGFB1 TGFBRAP1 THAP9 TIAM1 TIGAR TIMM10 TIMM21 TIMM44 TIMM8A TINAGL1 TIPIN TJAP1 TJP2 TLR7 TM7SF3 TMA16 TMED2 TMEM107 TMEM109 TMEM115 TMEM151B TMEM168 TMEM192 TMEM209 TMEM68 TMEM91 TMEM97 TMOD2 TMPO TMTC4 TNFRSF10B TNFRSF10C TNFRSF10D TNFRSF8 TNFSF11 TNFSF4 TNFSF9 TNIP2 TOE1 TOMM40 TOMM5 TOP6BL TOR1A TOR1B TP53BP2 TP53I3 TP53INP1 TPM3 TPP1 TPRKB TRA2A TRA2B TRAF3IP2 TRAF3IP3 TRAF4 TRIAP1 TRIM22 TRIM28 TRIM32 TRIM65 TRIOBP TRIP10 TRIP13 TRMT5 TRMT61A TRNT1 TROAP TRPT1 TSFM TSN TSPAN14 TSPAN33 TTC27 TTC33 TTC5 TTLL12 TTYH3 TWF1 TYMS U2AF1 UAP1 UBAC2 UBC UBD UBE2C UBE2S UBE4A UBIAD1 UBXN8 UCP3 UHRF1 ULK4 UNG UPF2 UQCC1 UQCC3 URB2 USP1 USP13 USP20 USP33 USP34 USP36 USP42 USP6 UTP15 UTP3 VAX2 VPS13A VPS37D VPS9D1 VRK1 VSX1 VWA5A VWCE WASF2 WBP11 WDR12 WDR3 WDR82 WIPI1 WNT11 WRAP73 WSB1 WWP1 XAB2 XPC XRN2 XRRA1 YDJC YJEFN3 YJU2 YOD1 YWHAH ZBED1 ZBED4 ZBTB16 ZBTB17 ZBTB20 ZBTB45 ZC3H7A ZC3HAV1 ZDHHC18 ZDHHC9 ZER1 ZFAND2B ZFAND5 ZFP90 ZFYVE1 ZHX1 ZMAT3 ZMYM3 ZMYND19 ZNF134 ZNF177 ZNF195 ZNF208 ZNF211 ZNF217 ZNF222 ZNF24 ZNF254 ZNF273 ZNF324 ZNF337 ZNF367 ZNF385A ZNF410 ZNF446 ZNF467 ZNF468 ZNF532 ZNF561 ZNF563 ZNF564 ZNF593 ZNF654 ZNF658 ZNF671 ZNF672 ZNF684 ZNF709 ZNF740 ZNF746 ZNF761 ZNF79 ZNF805 ZNF850
Column: pone.0160791.s002.xlsx-overlapping_genes-20037-200_10_Gy

Genes (57): AMPD3 ASTN2 BAHD1 BECN1 C9orf153 CDKN1A CPXM1 CTNND1 CUL9 CYRIB DNAH17 DOCK7 DRP2 DUSP2 GCSAM GH2 H1-3 H2BC13 HDGFL1 IER5 IL12RB1 IQSEC1 JAK1 KREMEN2 KRT3 LENG8 LMNB1 LRRC75B LRRD1 MICALL2 MOXD1 MYDGF NOL4 OR11A1 PCDHGA2 PDCL PLEKHM2 PLK3 RALBP1 RBBP7 RDM1 RGS14 RHOF RPS6KB1 RPS7 SIGLEC14 SLC8B1 SNX15 SSH1 STARD10 STRA6 TESK2 TMEM11 TMEM208 TPST1 TTC31 UXS1
Column: pone.0160791.s004.xlsx-sensitive_1_Gy-spline
Caption: the reconstructed association networks. The 5% of the highest ranked genes listed in supplementary **S3 Table**  Lists of 5% of most important genes identified by centrality measures.Lists of 5% highest ranked genes from the reconstructed gene association networks using spline regression and BETR methods. Overlap represents common most important genes identified in networks from compared methods.(XLSX)  Click here for additional data file

Genes (17): ACHE CDKN1A CTNND1 DENND6B DYNLT3 FBXO4 H2BC13 H2BC9 KREMEN2 KRT3 MICALL2 OR11A1 PARP4 POU3F1 RHOF SNX15 ZNF697
Column: pone.0160791.s004.xlsx-sensitive_1_Gy-BETR

Genes (9): CDKN1A CTNND1 H2BC13 KREMEN2 KRT3 MICALL2 OR11A1 RHOF SNX15
Column: pone.0160791.s004.xlsx-sensitive_1_Gy-overlap

Genes (171): ACOX1 ADAM8 ADGRB2 ADRB1 AHDC1 AKAP5 AKR7A2 ALDH3A1 ANKZF1 ANP32D AQP5 ARHGAP42 ARHGEF5 ARRB2 ASXL2 ATF6B ATXN3 BBC3 BCL2 BHLHE23 C1D C3orf22 CBX4 CCDC127 CCDC172 CCNT1 CD70 CDC50A CDCP2 CDK5R2 CENATAC CHD9 CIB2 COL27A1 COPS4 CORO6 CPEB4 CRACR2A CYP17A1 CYTH1 DBNDD2 DCAF12L2 DDHD2 DDR2 DLST DNAJC17 DNAJC7 DUSP8 DUX4 EIF4E ELFN1 EXOSC7 EYS FAM20C FAM43A FOXH1 GAPVD1 GNA13 GNE GP9 GPR132 H2AC21 H4C16 HINT3 HIPK2 HLA-F HLA-G HMGCR HMGCS1 HOPX IL21R IL27RA INCENP KAT8 KCNQ2 KDM3B KLF13 KLHL20 KRT3 KRTAP10-10 KRTAP2-1 LAMP1 LARP4B LHB LIPN LKAAEAR1 LMAN1L LRCH3 LRP6 LY75 MAG MGAT3 MME MOG MORN1 MROH6 MTRR MUC4 MYO9A NAGLU NAXD NDOR1 NDUFC2 NFAT5 OCIAD1 OR5V1 P2RX2 PAX4 PDAP1 PDS5A PHACTR4 PHIP PLK3 PPME1 PRIMA1 PRKAB2 PRRC1 PUDP PYGO2 RAB35 RAB3A RASGRP4 RBM12B RGL1 RPN2 RPP25 RPS10 RPS16 RRM2 SAPCD1 SBK2 SERTAD1 SHOC2 SIGLEC11 SLC25A44 SLC26A11 SNORC SPEM2 SPINDOC SRGAP2 SRRM3 STK11IP SUPT20H TANK TAOK1 TCF15 TGM1 TM2D2 TMED9 TMEM151B TMEM191B TNFAIP3 TNFRSF10B TNFSF9 TNXB TP53 TPSG1 TRAF4 TSC2 TSEN54 TULP4 UBA6 UGP2 UMOD USP19 VPS26B ZBTB20 ZBTB25 ZC3H7B ZFAND2B ZNF773
Column: pone.0160791.s004.xlsx-sensitive_10_Gy-spline

Genes (114): ACOX1 ADAM17 ADAM8 ADRB1 AHDC1 AKR7A2 ALDH3A1 ANKZF1 ANP32D AQP5 ARRB2 ASXL2 ATF6B ATXN3 AVL9 BBC3 BCL2 C1D C20orf144 CBX4 CCDC127 CCDC172 CCNT1 CD70 CDC50A CDK5R2 CHD9 COPS4 CORO6 CPEB4 CRACR2A CYP17A1 CYTH1 DCAF12L2 DLST DNAJC7 DUSP8 EIF4E EXOSC7 EYS FAM20C FOXH1 GNA13 GP9 GPR132 H2AC21 HDGFL1 HINT3 HIPK2 HLA-F HLA-G IL21R IL27RA KAT8 KLHL20 KRT3 KRTAP10-10 KRTAP2-1 LIPN LMAN1L LY75 MGAT3 MOG MORN1 MROH6 MTRR MUC4 MYO9A NAGLU NDUFC2 NFAT5 P2RX2 PAX4 PDAP1 PDS5A PPME1 PRIMA1 PRKAB2 PRRC1 PUDP PYGO2 RAB35 RASGRP4 RBM12B RPN2 RPS10 RPS16 RRM2 SAPCD1 SBK2 SERTAD1 SHOC2 SIGLEC11 SPINDOC SRGAP2 STK11IP TANK TAOK1 TCF15 TMED9 TMEM151B TNFAIP3 TNFSF9 TNXB TP53 TRAF4 TSEN54 TULP4 UMOD USP19 VPS26B ZBTB20 ZBTB25 ZNF773
Column: pone.0160791.s004.xlsx-sensitive_10_Gy-BETR

Genes (110): ACOX1 ADAM8 ADRB1 AHDC1 AKR7A2 ALDH3A1 ANKZF1 ANP32D AQP5 ARRB2 ASXL2 ATF6B ATXN3 BBC3 BCL2 C1D CBX4 CCDC127 CCDC172 CCNT1 CD70 CDC50A CDK5R2 CHD9 COPS4 CORO6 CPEB4 CRACR2A CYP17A1 CYTH1 DCAF12L2 DLST DNAJC7 DUSP8 EIF4E EXOSC7 EYS FAM20C FOXH1 GNA13 GP9 GPR132 H2AC21 HINT3 HIPK2 HLA-F HLA-G IL21R IL27RA KAT8 KLHL20 KRT3 KRTAP10-10 KRTAP2-1 LIPN LMAN1L LY75 MGAT3 MOG MORN1 MROH6 MTRR MUC4 MYO9A NAGLU NDUFC2 NFAT5 P2RX2 PAX4 PDAP1 PDS5A PPME1 PRIMA1 PRKAB2 PRRC1 PUDP PYGO2 RAB35 RASGRP4 RBM12B RPN2 RPS10 RPS16 RRM2 SAPCD1 SBK2 SERTAD1 SHOC2 SIGLEC11 SPINDOC SRGAP2 STK11IP TANK TAOK1 TCF15 TMED9 TMEM151B TNFAIP3 TNFSF9 TNXB TP53 TRAF4 TSEN54 TULP4 UMOD USP19 VPS26B ZBTB20 ZBTB25 ZNF773
Column: pone.0160791.s004.xlsx-sensitive_10_Gy-overlap

Genes (134): ACP4 ACTR6 ADAM33 ADIPOR1 ANGPT4 APPL2 ARF5 ARK2N BBC3 BSDC1 BTG1 C18orf21 CCDC166 CD70 CDKN1A CEP104 CHCHD1 CNMD CPEB4 CRYGA CYP3A4 DCAF10 DCAF16 DCLRE1C DDX41 DENND10 DNPH1 E2F7 ELOF1 ENTREP3 EPHB2 ETV6 FAM120B FAM91A1 FBXL5 FOXN1 G2E3 GADD45A GDF15 GGN GRHPR H1-3 H2AC20 H4C11 H4C12 H4C16 HECTD3 HLA-A HLA-DQA2 HOPX HSCB IMMT IP6K2 ISLR ITPR2 ITSN2 KRTAP4-12 LDLRAD4 LEO1 LMBRD2 LRRC37A3 LRRC70 MRE11 MRM1 MROH1 MRPL10 MYO3A NAIF1 NIF3L1 NSDHL NUDT4 OCIAD1 ODF2 OR11A1 OR2AG2 PGM1 PLAU POMGNT2 PPARA PPM1A PPP1R11 PRPF40B RASSF3 RFNG RGS16 RNASEH2C RNF123 RPS28 RSKR RSPH3 RUBCN SERTAD1 SESN2 SFMBT2 SLC4A1 SLC6A17 SLC9D1 SMIM8 SNCG SNX15 SPRY4 SRGN ST8SIA1 SYNGR3 SYNJ1 TANK TAPBP TAPT1 TEPSIN TIFA TMEM171 TMEM223 TMSB4X TNFRSF10A TRPM5 UBXN1 UGT1A6 USP28 USP42 VAX2 WASL WIPF2 ZBTB20 ZDHHC18 ZDHHC9 ZGLP1 ZKSCAN5 ZNF117 ZNF175 ZNF254 ZNF564 ZNF671 ZNF675 ZNF740
Column: pone.0160791.s004.xlsx-normal_10_Gy-spline

Genes (38): ADIPOR1 APOE ARK2N BBC3 BTG1 CD70 CDKN1A DCUN1D3 E2F7 EFCAB5 G2E3 GDF15 H2AC20 ITPR2 LRRC37A3 MRE11 NBPF10 NDE1 NSDHL OR10A5 OR11A1 RFNG RTL8A SESN2 SFMBT2 SLC4A1 SRGN SYNGR3 TEPSIN USP42 VAX2 WDR37 ZDHHC18 ZDHHC9 ZNF254 ZNF564 ZNF671 ZNF740
Column: pone.0160791.s004.xlsx-normal_10_Gy-BETR

Genes (30): ADIPOR1 ARK2N BBC3 BTG1 CD70 CDKN1A E2F7 G2E3 GDF15 H2AC20 ITPR2 LRRC37A3 MRE11 NSDHL OR11A1 RFNG SESN2 SFMBT2 SLC4A1 SRGN SYNGR3 TEPSIN USP42 VAX2 ZDHHC18 ZDHHC9 ZNF254 ZNF564 ZNF671 ZNF740
Column: pone.0160791.s004.xlsx-normal_10_Gy-overlap

Paper: PMC4978405 (part 2 of 2)
